Paper: PMC9827116
Gene lists read by software from the paper's tables and supplementary files (Rummagene). Names were converted to human gene symbols, whatever the organism studied; row order is not kept.

Column: cd-22-0427_supp_table_s1_suppst1.xlsx-Supp_Table_1_AVASTM_Genes-Supplementary_Table_S1_List_of_genes_predictive_of_metastasis_from_AVAST-M_trial
Caption: Supplementary Table S1. List of genes predictive of metastasis from AVAST-M trial  Click here for additional data file
Genes (44): AIM2, ARRDC1, B4GALNT1, CCR5, CLIC5, CTAG2, EFCAB8, FASLG, FXYD6, GABRG2, GBP5, GCH1, GLDC, GRAMD1B, KIF19, KIF1A, KSR2, KYNU, LAG3, MFSD6L, MYBPC1, NECAB2, PIK3R6, PLA2G2D, PRF1, PRSS21, RGS7, RNF213, SFMBT2, SHANK1, SLC5A12, SLIT1, SMTNL1, SOCS1, TAS2R60, TNFRSF10A, TOGARAM2, TRABD2A, TRIM22, UCHL1, UTS2, VGF, ZIC5, ZNF560

Column: cd-22-0427_supp_table_s6_suppst6.xlsx-Supp_Table_6_DE_KO_NT-Unnamed_1
Caption: Supp Table S6 Differentially Expressed Genes  Click here for additional data file
Genes (1546): ABAT, ABCA10, ABHD3, ABLIM1, ABRACL, ABTB2, ACBD4, ACBD7, ACLY, ACOX3, ACSL1, ACTB, ADAM17, ADAM23, ADAM9, ADAMTS1, ADAMTS9, ADD1, ADGRB2, ADGRG1, ADGRG6, ADGRL1, ADGRL2, ADGRL3, ADGRL4, ADRA1B, ADRB2, ADRM1, AFF2, AFF3, AGBL5, AGPAT4, AHCTF1, AHNAK2, AIF1L, AJUBA, AK2, AK5, AKAP1, AKAP13, AKIRIN1, AKR1B10, AKR1C1, ALDH1A3, ALDH1B1, ALDH6A1, ALDH7A1, ALPK2, ALPP, AMN1, AMPH, ANAPC4, ANK1, ANKIB1, ANKRD1, ANKRD33B, ANKRD39, ANKRD44, ANKS1A, ANO1, AOX1, AP1S2, AP2A1, AP3M1, AP3S2, APBA2, APBB1, APC, APCDD1L, API5, APLP1, APOBEC3C, AR, ARFGEF3, ARHGAP29, ARHGAP30, ARHGAP35, ARHGAP42, ARHGEF11, ARHGEF12, ARHGEF2, ARHGEF25, ARHGEF26, ARID5B, ARL14, ARL2, ARL3, ARL4C, ARLN, ARPIN, ARPIN-AP3S2, ARPP21, ARRB1, ARRDC4, ARSL, ASAH1, ASPH, ATG10, ATG16L1, ATG7, ATIC, ATP10A, ATP10B, ATP10D, ATP1A1, ATP1B3, ATP2B1, ATP5F1D, ATP5ME, ATP6V0B, ATP6V0C, ATP6V1B2, ATP8B2, ATP9A, ATXN1L, ATXN2L, AUH, AUP1, AZGP1, B3GALT2, B3GAT1, B3GNT3, B4GALT7, BABAM1, BACE2, BAMBI, BASP1, BAZ2A, BBOF1, BCAP31, BCAR3, BCKDHA, BCL11B, BCL2L1, BCL3, BDKRB2, BEX1, BHLHE40, BICC1, BIRC2, BIRC3, BMAL1, BMERB1, BMF, BMP2, BMP6, BMP8B, BMX, BOLA3, BRD8, BRI3BP, BST2, BTBD6, BTF3, BTG3, BZW2, C10orf90, C12orf75, C14orf119, C14orf132, C15orf62, C1GALT1, C1QTNF6, C1orf198, C5orf24, C5orf46, CA8, CAB39, CACNA2D4, CACNG4, CACYBP, CADM1, CADM4, CADPS2, CALCOCO2, CALD1, CALM3, CALU, CAMKK1, CAPG, CAPS, CAPZA1, CARD10, CARD11, CARS2, CASP4, CCBE1, CCDC25, CCDC69, CCDC80, CCDC88A, CCDC91, CCL2, CCN2, CCN3, CCNB1IP1, CCNB2, CCNT1, CCT3, CCT6A, CCT8, CD200, CD22, CD24, CD33, CD44, CD55, CD59, CD74, CD83, CD96, CD99L2, CDC37L1, CDC42BPB, CDH19, CDH24, CDH6, CDH7, CDK6, CEMIP2, CENATAC, CEP250, CEP68, CERCAM, CERS2, CES2, CFAP20, CFAP298, CFH, CFI, CFL2, CGAS, CGGBP1, CHAC2, CHD2, CHD3, CHD6, CHPF, CHRM3, CHST15, CHSY1, CIITA, CLCN4, CLEC11A, CLIC2, CLIC4, CLIP4, CLN5, CLSTN2, CLTC, CLU, CMTM3, CMTM7, CNOT6, CNOT8, CNP, CNRIP1, COL11A2, COL12A1, COL13A1, COL19A1, COL1A1, COL4A3, COL4A4, COL4A5, COL5A1, COL6A1, COL6A2, COLGALT2, COPRS, COQ8B, COTL1, CPA4, CPE, CPEB1, CPNE2, CPS1, CPVL, CPZ, CRIP2, CRISPLD1, CRMP1, CRY1, CRYBG1, CSDC2, CSF2RA, CSNK1G1, CSNK1G3, CSPG4, CSRP2, CTBP1, CTDSPL2, CTNNAL1, CTSD, CTSE, CTSL, CTSS, CUL3, CUX1, CXCL1, CXCL12, CXCL8, CXXC4, CXXC5, CYB5R2, CYFIP2, CYP27A1, CYP2J2, CYP2U1, CYSLTR1, CYTH4, DAB1, DACT1, DAG1, DAP3, DBN1, DCAF11, DCAF12L2, DCAF16, DCAF5, DCLK1, DCPS, DCTPP1, DDX17, DDX56, DEGS1, DEK, DENND2A, DEPDC1B, DEPDC7, DET1, DGKD, DGKH, DGKZ, DHTKD1, DIO2, DIPK1A, DIPK2A, DISP2, DKK1, DLX4, DMKN, DNAH11, DNAJA3, DNAJB11, DNAJB5, DNAJC10, DNAJC3, DNAJC6, DNAL1, DNMT3B, DNTTIP1, DOCK11, DOP1B, DPY19L3, DPYSL3, DRAP1, DRG1, DSC3, DTWD2, DUSP10, DUSP14, DUSP16, DUSP6, DYNC1I1, DYRK1B, DYSF, DZIP3, EAPP, ECM1, ECSCR, EDEM1, EDIL3, EEF1A2, EEIG1, EEPD1, EFNB1, EHD2, EHF, EID1, EIF1, EIF2AK4, EIF3C, EIF3F, EIF4H, EIF5B, ELFN2, ELMOD2, ELOVL1, EMB, EML4, EN2, ENG, ENOPH1, ENPP1, ENTPD5, ENTPD6, EPB41, EPB41L3, EPB41L4A, EPB41L4B, EPC2, EPDR1, EPHA2, EPHA3, EPHA5, EPHB1, EPHB3, EPPK1, ERBB3, ERC1, ERCC3, ERGIC1, ESM1, ETFDH, ETNK1, ETNK2, ETV4, EVI5L, EVL, EXD2, EXOC4, EXOSC8, EXT2, EXTL1, EYA1, EYA4, EZR, F2R, FAM114A1, FAM114A2, FAM120B, FAM133A, FAM167A, FAM168A, FAM180A, FAM78B, FANCI, FASTKD5, FAT3, FAT4, FBLN1, FBN2, FBXL5, FBXO2, FBXO34, FBXO38, FBXO9, FBXW11, FCRLB, FEZ1, FEZ2, FGD5, FGF1, FGF13, FGF5, FGFBP1, FGFRL1, FHDC1, FHOD3, FIBCD1, FKBP9, FLRT3, FMNL1, FMNL2, FNBP1, FNTA, FOXS1, FPR1, FPR2, FREM2, FRMD3, FRMD4B, FSCN1, FSD1, FUZ, FXYD5, FXYD6, GAB1, GAB2, GAB3, GABBR2, GABRA2, GABRG3, GADD45A, GAGE1, GAGE12B, GAGE12C, GAGE12H, GAGE12J, GAGE13, GAGE2A, GALNT10, GALNT13, GALNT17, GALNT2, GALNT7, GARS1, GAS2L1, GAS7, GASK1B, GATB, GBA1, GBP1, GBP4, GDA, GFPT2, GGA2, GJB1, GJB3, GLA, GLB1L2, GLE1, GLI1, GLIPR2, GLRB, GLUD1, GLUD2, GNAO1, GNG2, GNG4, GNPTAB, GOLGA7B, GORASP2, GPA33, GPAA1, GPAT3, GPC3, GPC4, GPNMB, GPR176, GPR180, GPRC5A, GRAMD1B, GRAMD2B, GRB10, GRIK2, GRK6, GTF2IRD2, GTF2IRD2B, GTPBP10, GULP1, GYPC, H6PD, HAPSTR1, HAT1, HAUS4, HBEGF, HCLS1, HDAC1, HDAC4, HDAC9, HDGFL3, HDLBP, HEG1, HEPH, HGS, HHEX, HHLA1, HIGD2A, HIVEP3, HKDC1, HLA-DOA, HLA-DPB1, HLA-DRB1, HLA-DRB5, HLTF, HM13, HMGA1, HMGCS1, HMOX2, HNMT, HNRNPU, HOXC13, HPS5, HR, HRAS, HS3ST2, HS3ST3A1, HS6ST1, HS6ST2, HSPA13, HSPD1, HSPE1, HSPG2, HSPH1, HTR7, HTRA1, HTRA3, ICMT, IFIT1, IFIT3, IFT22, IFT80, IGF1R, IGF2BP2, IGFBP3, IGFN1, IGSF1, IGSF11, IGSF3, IKZF4, IL11, IL11RA, IL18R1, IL1A, IL24, IL32, IL33R, IL7, ILDR2, IMMT, ING1, INHBA, INKA2, INPP1, IQSEC1, IRF1, IRS2, ITGA11, ITGA2, ITGA5, ITGA6, ITGB3, ITGB4, ITGB8, ITPKB, IVNS1ABP, IWS1, JAM3, JAZF1, JCAD, JMJD6, KANK1, KANK2, KCNE4, KCNIP3, KCNJ15, KCNS3, KCTD13, KDM1B, KDM4B, KDR, KHDRBS3, KIAA0040, KIAA0232, KIAA0513, KIAA1191, KIAA1217, KIAA1671, KIAA2013, KIF5C, KIF6, KIRREL3, KLF12, KLF16, KLF3, KLHDC3, KLHL21, KLHL24, KLHL4, KLHL5, KLK6, KNSTRN, KRABD3, KRT14, KRT15, KRT17, KRT18, KRT5, KSR1, LAMA3, LAMA4, LAMA5, LAMB4, LAMC3, LAMP1, LAMP2, LANCL1, LASP1, LAT2, LBH, LCORL, LCTL, LDB2, LDLRAD3, LDLRAD4, LEF1, LGR6, LHFPL6, LHX4, LIF, LIFR, LIMCH1, LIMD1, LLGL1, LMAN2, LMNA, LMO7, LOC102724428, LOC389831, LOXL2, LOXL3, LPXN, LRAT, LRCH3, LRP1, LRP10, LRRC17, LRRC28, LRRC49, LRRK1, LRRK2, LSM5, LSR, LTAP1, LTBP3, LY6K, LYPD1, LYPD3, LYPD6, LYZ, LZTS1, LZTS3, MAB21L1, MACIR, MAD1L1, MAFF, MAGEA10, MAGEA11, MAGEA4, MAGEC2, MAGI1, MAML2, MAN1A1, MAN2B2, MANSC1, MAP1LC3B, MAP3K12, MAPK8IP1, MAPK9, MARCHF4, MAT2A, MAT2B, MATCAP1, MAVS, MB, MBD3, MBNL2, MBTPS1, MCC, MCF2L, MCFD2, MCM7, MCOLN2, ME2, MED13L, MED27, MED28, MED8, MEF2C, MEIS3, METRNL, MFGE8, MFN1, MFSD12, MGAT1, MIA, MICA, MICU2, MIPOL1, MIS18BP1, MIX23, MKLN1, MLPH, MMADHC, MMD, MME, MMP1, MMP13, MMP15, MMP3, MMP8, MMUT, MN1, MOCOS, MOK, MORF4L1, MOSMO, MOXD1, MPDZ, MPHOSPH8, MPI, MPP2, MPP4, MPZ, MPZL2, MRFAP1L1, MRGPRX4, MRPL32, MRPL33, MRPL36, MRPL9, MRPS34, MSANTD3, MSX1, MTCH2, MTMR11, MTMR4, MTUS1, MUC1, MUC16, MUC5B, MXD3, MXD4, MXRA7, MYDGF, MYEOV, MYH10, MYH14, MYL6B, MYL9, MYLK, MYO1D, MYOM3, MYRIP, MZF1, NACC2, NADK2, NAP1L1, NAP1L3, NAT14, NATD1, NCK2, NCKAP1, NDUFA2, NDUFAF4, NECTIN3, NEDD4L, NEDD8, NEDD9, NEFL, NEGR1, NES, NET1, NFE2L3, NFIL3, NFKBIZ, NHP2, NHSL2, NHSL3, NIBAN1, NIFK, NIPAL3, NLGN1, NLGN2, NLRC5, NLRP1, NLRP3, NLRP5, NME1, NNMT, NOG, NOP58, NOP9, NPIPA9, NPIPB11, NPIPB12, NPR1, NPTXR, NQO1, NR3C1, NR3C2, NRCAM, NREP, NRG1, NRIP1, NRP1, NRP2, NRXN3, NSD1, NSUN5, NT5C3A, NTM, NUAK1, NUDCD2, NUDT12, NUDT3, NUDT4, NUMB, NUP98, ODAD2, ODC1, OLA1, OLFM2, OLFML2A, OLFML2B, OLFML3, OPN4, ORAI2, OSBPL10, OSBPL3, OSGIN1, OTOGL, OXA1L, P2RX5, P2RY1, P3H1, P4HB, PABIR1, PABPC4, PABPC4L, PAEP, PAG1, PAGE1, PAGE2, PAGE2B, PALD1, PALLD, PANK3, PANX2, PARM1, PARP10, PARP2, PARP3, PCDH1, PCDH18, PCDH7, PCDHGA7, PCDHGC5, PCID2, PDCD4, PDE4A, PDE4D, PDE4DIP, PDGFD, PDIA6, PDK2, PDLIM3, PDLIM7, PDP1, PDP2, PDPN, PDXP, PDZRN3, PEA15, PECAM1, PERP, PEX5, PGAP3, PGCKA1, PGM2L1, PHACTR1, PHB1, PHC1, PHGDH, PHKB, PHYKPL, PI4KB, PIGK, PIH1D1, PIK3C2B, PISD, PITHD1, PITPNC1, PITPNM2, PITPNM3, PJA2, PKDCC, PKIB, PKMYT1, PKNOX1, PLAT, PLAU, PLAUR, PLCE1, PLCXD2, PLCXD3, PLD3, PLEKHA1, PLEKHA2, PLEKHA8, PLEKHB2, PLEKHG4B, PLEKHO1, PLIN2, PLK4, PLOD1, PLOD2, PLOD3, PLP1, PLPP3, PLXDC1, PLXDC2, PLXNB3, PLXND1, PMP22, PNP, PNPLA3, PODXL2, POLR1D, POLR3K, POU3F2, PPDPF, PPIF, PPIP5K2, PPM1H, PPM1K, PPME1, PPP1CB, PPP1R12B, PPP1R14C, PPP1R15A, PPP1R3E, PPP2R2B, PPP2R3C, PPP3CA, PRAG1, PRDM5, PRDX1, PRDX4, PRDX5, PRDX6, PREP, PREX1, PRICKLE2, PRKACB, PRKAR2B, PRKCD, PRKCH, PRMT9, PRNP, PROCR, PROSER2, PRPF40B, PRR13, PRR20A, PRR4, PRR5L, PRRG4, PRRT1, PRRX1, PRSS33, PRUNE2, PRXL2A, PSAT1, PSKH1, PSMA1, PSMA5, PSMB7, PSMC3, PSMD13, PSMD14, PSMD2, PSMD3, PSME2, PSMG1, PTER, PTGES3, PTGFR, PTK2, PTK7, PTMS, PTN, PTP4A1, PTPN12, PTPN18, PTPRE, PTPRN2, PTPRS, PTPRU, PTTG1IP, PTX3, PWWP3B, PYGB, QPRT, QSOX1, QSOX2, RAB11FIP4, RAB15, RAB27A, RAB3B, RAB3D, RAB5C, RAB5IF, RABL2B, RAC1, RAC2, RACK1, RAD17, RALGAPA2, RALY, RAP2A, RAPH1, RARS1, RASA1, RASA4, RASSF2, RBBP6, RBL2, RBM46, RBM7, RBPJ, RBPMS2, RCAN1, RCC1L, REEP2, RELB, RER1, RFTN1, RFX5, RFX7, RGL2, RGP1, RGS14, RHOBTB1, RHOBTB3, RHOC, RHOJ, RHOV, RIN3, RIOK3, RLBP1, RMND5B, RND3, RNF125, RNF128, RNF130, RNF141, RNF149, RNF168, RNF182, RNF19B, RNF31, RNF43, RNF44, ROBO4, ROPN1, ROPN1B, RPL21, RPL26L1, RPL9, RPLP1, RPN1, RPS6KA1, RPS6KA6, RTCB, RTN4, RUFY1, RUNX1T1, RUNX2, RUNX3, RXRG, RYR2, S100A1, S100B, S1PR1, SAA1, SAA2, SALL1, SALL2, SAMD9L, SAP18, SAP30L, SARS1, SART1, SASH1, SBDS, SBSN, SCAMP1, SCARA3, SCD5, SCFD1, SCMH1, SDCBP, SEC22B, SEC23A, SEL1L3, SELENBP1, SELENOF, SELENOP, SEMA3F, SEMA5A, SENP2, SENP7, SEPSECS, SEPTIN8, SERINC2, SERPINA1, SERPINA3, SERPINB2, SERPINB7, SERPINB8, SERPIND1, SERPINE2, SETD5, SFT2D2, SH2D1B, SH2D3A, SH3BP5L, SH3D19, SH3GL2, SH3PXD2B, SH3RF2, SH3RF3, SHC4, SHISA2, SHISAL1, SHOC1, SHROOM2, SIDT2, SIN3A, SIPA1L1, SIRT7, SKP1, SLAIN1, SLAMF7, SLC14A1, SLC16A1, SLC1A1, SLC1A4, SLC1A5, SLC22A23, SLC22A4, SLC24A1, SLC25A23, SLC26A2, SLC27A6, SLC30A9, SLC35F1, SLC35F3, SLC38A9, SLC39A7, SLC3A2, SLC44A2, SLC45A3, SLC47A1, SLC66A1, SLC6A6, SLC6A8, SLC7A11, SLC7A5, SLCO5A1, SLITRK4, SLU7, SLX1B, SMAGP, SMARCD3, SMIM13, SMURF2, SNCA, SNRNP25, SNRNP40, SNRPN, SNTB1, SNX1, SNX10, SNX18, SNX24, SNX9, SOBP, SORBS1, SORBS2, SORCS2, SOSTDC1, SOX10, SOX13, SOX4, SOX6, SP8, SPAG1, SPANXB1, SPATA13, SPATA20, SPATS2L, SPCS3, SPEG, SPIDR, SPP1, SPRED1, SPRR2D, SPRY2, SPTLC3, SQOR, SQSTM1, SREBF2, SRGN, SRP54, SRPX, SSB, SSC5D, SSH1, SSX1, SSX2, SSX2IP, ST3GAL2, ST3GAL4, ST3GAL6, ST6GALNAC2, ST6GALNAC5, STARD4, STC1, STEAP1, STIM1, STMP1, STPG1, STRA6, STRN3, SUCO, SULF1, SULF2, SV2A, SYNGAP1, SYNGR1, SYNJ2BP, SYNPO, SYT16, SYT17, SYTL2, TAB1, TAF9B, TAGLN, TALDO1, TANC2, TBC1D1, TBC1D19, TBC1D2B, TBC1D4, TBC1D9B, TBX2, TCAF1, TCAF2, TCN1, TEAD4, TECPR2, TENM2, TENT5A, TERF2IP, TET1, TET2, TEX13C, TEX30, TFEB, TGDS, TGFA, TGFB1, TGFB1I1, TGFBR1, THBS2, THNSL2, THRB, THSD4, THTPA, TICRR, TIMM50, TIMP3, TINAGL1, TJP1, TKTL1, TLE1, TLE4, TLR4, TM4SF1, TMBIM1, TMBIM6, TMCC3, TMED4, TMEM117, TMEM129, TMEM135, TMEM158, TMEM169, TMEM171, TMEM184A, TMEM185B, TMEM200A, TMEM229B, TMEM38B, TMEM40, TMEM47, TMEM51, TMEM59L, TMEM87B, TMEM98, TMOD1, TMPRSS5, TMSB4X, TMT1A, TMTC2, TMX4, TNFAIP3, TNFAIP8, TNFRSF10B, TNFRSF12A, TNFRSF19, TNFSF12, TNFSF9, TNIK, TNIP3, TOX2, TP53, TP63, TPD52L1, TPMT, TPP1, TPST1, TPST2, TRAF4, TRAF5, TRAP1, TRAPPC6B, TRERF1, TRIM51, TRIM6, TRIP11, TRMT2B, TRNP1, TSEN34, TSHZ3, TSKU, TSN, TSNARE1, TSPAN13, TSPAN17, TSPAN18, TSPAN3, TSPAN33, TST, TTC3, TTC31, TTC5, TTLL4, TTLL7, TUBA3C, TUBB2A, TUFM, TXK, TXN, TXNDC11, TXNDC9, TXNRD3, TYR, UAP1, UBASH3B, UBE2I, UBE2QL1, UBL7, UBLCP1, UBOX5, UBR4, UBTD2, UCHL3, UFSP2, UGT8, ULBP3, UNC5A, UPP1, USP20, USP31, USP37, USP7, UTP18, UVSSA, UXS1, VANGL2, VASH1, VAT1L, VAV3, VCAN, VCL, VCP, VCX3B, VGF, VKORC1L1, VPS13A, VPS13D, VPS39, VPS52, VPS72, WASF3, WASHC5, WBP1, WDR11, WDR12, WDR55, WDR5B, WDR72, WFS1, WNT7B, WNT9A, WWC3, XBP1, XRN1, YBX3, YDJC, YRDC, YWHAZ, ZBED3, ZBTB12, ZBTB4, ZBTB47, ZBTB5, ZC3H15, ZDHHC20, ZEB1, ZFHX2, ZFP1, ZFP90, ZFYVE1, ZFYVE26, ZMAT2, ZMIZ1, ZMIZ2, ZNF175, ZNF185, ZNF208, ZNF214, ZNF248, ZNF32, ZNF324, ZNF346, ZNF358, ZNF362, ZNF385D, ZNF391, ZNF397, ZNF426, ZNF438, ZNF446, ZNF467, ZNF512B, ZNF513, ZNF595, ZNF608, ZNF609, ZNF622, ZNF627, ZNF629, ZNF675, ZNF697, ZNF75D, ZNF780A, ZNF8, ZNF804A, ZNF827, ZSWIM8

Column: cd-22-0427_supp_table_s6_suppst6.xlsx-Supp_Table_6_DE_KO_NT-Unnamed_8
Caption: Supp Table S6 Differentially Expressed Genes  Click here for additional data file
Genes (1597): AATF, ABAT, ABCA10, ABHD3, ABLIM1, ABRACL, ABTB2, ACBD4, ACBD7, ACLY, ACOX3, ACSL1, ACTB, ADAM17, ADAM23, ADAM9, ADAMTS1, ADAMTS9, ADD1, ADGRB2, ADGRG1, ADGRG6, ADGRL1, ADGRL2, ADGRL3, ADGRL4, ADRA1B, ADRB2, ADRM1, AFF2, AFF3, AGBL5, AGPAT4, AHCTF1, AHNAK2, AIF1L, AJUBA, AK2, AK5, AKAP1, AKAP13, AKIRIN1, AKR1B10, AKR1C1, ALDH1A3, ALDH1B1, ALDH6A1, ALDH7A1, ALPK2, ALPP, AMN1, AMPH, ANAPC4, ANK1, ANKIB1, ANKRD1, ANKRD33B, ANKRD39, ANKRD44, ANKS1A, ANO1, AOX1, AP1S2, AP2A1, AP3M1, AP3S2, APBA2, APBB1, APC, APCDD1L, API5, APLP1, APOBEC3C, AR, ARFGEF3, ARHGAP29, ARHGAP30, ARHGAP35, ARHGAP42, ARHGEF11, ARHGEF12, ARHGEF2, ARHGEF25, ARHGEF26, ARID5B, ARL14, ARL2, ARL3, ARL4C, ARLN, ARPIN, ARPIN-AP3S2, ARPP21, ARRB1, ARRDC4, ARSL, ASAH1, ASPH, ATG10, ATG16L1, ATG7, ATIC, ATP10A, ATP10B, ATP10D, ATP1A1, ATP1B3, ATP2B1, ATP5F1D, ATP5ME, ATP6V0B, ATP6V0C, ATP6V1B2, ATP8B2, ATP9A, ATXN1L, ATXN2L, AUH, AUP1, AZGP1, B3GALT2, B3GAT1, B3GNT3, B4GALT7, BABAM1, BACE2, BAMBI, BASP1, BAZ2A, BBOF1, BCAP31, BCAR3, BCKDHA, BCL11B, BCL2L1, BCL3, BDKRB2, BEX1, BHLHE40, BICC1, BIRC2, BIRC3, BMAL1, BMERB1, BMF, BMP2, BMP6, BMP8B, BMX, BOLA3, BRD8, BRI3BP, BST2, BTBD6, BTF3, BTG3, BZW2, C10orf90, C12orf75, C14orf119, C14orf132, C15orf62, C1GALT1, C1QTNF6, C1orf198, C5orf24, C5orf46, CA8, CAB39, CACNA2D4, CACNG4, CACYBP, CADM1, CADM4, CADPS2, CALCOCO2, CALD1, CALM3, CALU, CAMKK1, CAPG, CAPS, CAPZA1, CARD10, CARD11, CARS2, CASP4, CCBE1, CCDC25, CCDC69, CCDC80, CCDC88A, CCDC91, CCL2, CCN2, CCN3, CCNB1IP1, CCNB2, CCNT1, CCT3, CCT6A, CCT8, CD200, CD22, CD24, CD33, CD44, CD55, CD59, CD74, CD83, CD96, CD99L2, CDC37L1, CDC42BPB, CDH19, CDH24, CDH6, CDH7, CDK6, CEMIP2, CENATAC, CEP20, CEP250, CEP68, CERCAM, CERS2, CES2, CFAP20, CFAP298, CFH, CFI, CFL2, CGAS, CGGBP1, CHAC2, CHD2, CHD3, CHD6, CHPF, CHRM3, CHST15, CHSY1, CIITA, CLCN4, CLEC11A, CLIC2, CLIC4, CLIP4, CLN5, CLPTM1L, CLSTN2, CLTC, CLU, CMTM3, CMTM7, CNOT6, CNOT8, CNP, CNRIP1, COL11A2, COL12A1, COL13A1, COL19A1, COL1A1, COL4A3, COL4A4, COL4A5, COL5A1, COL6A1, COL6A2, COLGALT2, COPRS, COQ8B, COTL1, CPA4, CPE, CPEB1, CPNE2, CPS1, CPVL, CPZ, CRIP2, CRISPLD1, CRMP1, CRY1, CRYBG1, CSDC2, CSF2RA, CSNK1G1, CSNK1G3, CSPG4, CSRP2, CTBP1, CTDSPL2, CTNNAL1, CTSD, CTSE, CTSL, CTSS, CUL3, CUX1, CXCL1, CXCL12, CXCL8, CXXC4, CXXC5, CYB5R2, CYFIP2, CYP27A1, CYP2J2, CYP2U1, CYSLTR1, CYTH4, DAB1, DACT1, DAG1, DAP3, DBN1, DCAF11, DCAF12L2, DCAF16, DCAF5, DCLK1, DCPS, DCTPP1, DDX17, DDX56, DEGS1, DEK, DENND2A, DEPDC1B, DEPDC7, DET1, DGKD, DGKH, DGKZ, DHTKD1, DHX16, DIO2, DIPK1A, DIPK2A, DISP2, DKK1, DLX4, DMKN, DNAH11, DNAJA3, DNAJB11, DNAJB5, DNAJC10, DNAJC3, DNAJC6, DNAL1, DNMT3B, DNTTIP1, DOC2B, DOCK11, DOP1B, DPY19L3, DPYSL3, DRAP1, DRG1, DSC3, DTWD2, DUSP10, DUSP14, DUSP16, DUSP6, DYNC1I1, DYRK1B, DYSF, DZIP3, EAPP, ECM1, ECSCR, EDEM1, EDIL3, EEF1A2, EEIG1, EEPD1, EFNB1, EHD2, EHF, EID1, EIF1, EIF2AK4, EIF3C, EIF3F, EIF4H, EIF5B, ELFN2, ELMOD2, ELOVL1, EMB, EML4, EN2, ENG, ENOPH1, ENPP1, ENTPD5, ENTPD6, EPB41, EPB41L3, EPB41L4A, EPB41L4B, EPC2, EPDR1, EPHA2, EPHA3, EPHA5, EPHB1, EPHB3, EPPK1, ERBB3, ERC1, ERCC3, ERGIC1, ESM1, ETFDH, ETNK1, ETNK2, ETV4, EVI5L, EVL, EXD2, EXOC4, EXOSC8, EXT2, EXTL1, EYA1, EYA4, EZR, F2R, FAM114A1, FAM114A2, FAM120B, FAM133A, FAM167A, FAM168A, FAM180A, FAM78B, FANCI, FASTKD5, FAT3, FAT4, FBLN1, FBN2, FBXL5, FBXO2, FBXO34, FBXO38, FBXO9, FBXW11, FCRLB, FEZ1, FEZ2, FGD5, FGF1, FGF13, FGF5, FGFBP1, FGFRL1, FHDC1, FHOD3, FIBCD1, FKBP9, FLRT3, FMNL1, FMNL2, FNBP1, FNTA, FOXS1, FPR1, FPR2, FREM2, FRMD3, FRMD4B, FSCN1, FSD1, FUZ, FXYD5, FXYD6, GAB1, GAB2, GAB3, GABBR2, GABRA2, GABRG3, GADD45A, GAGE1, GAGE12C, GAGE12H, GAGE12J, GAGE13, GAGE2A, GAGE2E, GALNT10, GALNT13, GALNT17, GALNT2, GALNT7, GARS1, GAS2L1, GAS7, GASK1B, GATB, GBA1, GBP1, GBP4, GDA, GFPT2, GGA2, GJB1, GJB3, GLA, GLB1L2, GLE1, GLI1, GLIPR2, GLIS2, GLRB, GLUD1, GLUD2, GNAO1, GNG2, GNG4, GNPTAB, GOLGA7B, GORASP2, GPA33, GPAA1, GPANK1, GPAT3, GPC3, GPC4, GPNMB, GPR176, GPR180, GPRC5A, GRAMD1B, GRAMD2B, GRB10, GRIK2, GRK6, GTF2IRD2, GTF2IRD2B, GTPBP10, GULP1, GYPC, H6PD, HAPSTR1, HAT1, HAUS4, HBEGF, HCLS1, HDAC1, HDAC4, HDAC9, HDGFL3, HDLBP, HEG1, HEPH, HGS, HHEX, HHLA1, HIGD2A, HIVEP3, HKDC1, HLA-A, HLA-B, HLA-C, HLA-DMA, HLA-DMB, HLA-DOA, HLA-DOB, HLA-DPA1, HLA-DPB1, HLA-DQA1, HLA-DQB1, HLA-DRA, HLA-DRB1, HLA-DRB3, HLA-DRB5, HLA-E, HLA-F, HLTF, HM13, HMGA1, HMGCS1, HMOX2, HNMT, HNRNPU, HOXC13, HPS5, HR, HRAS, HS3ST2, HS3ST3A1, HS6ST1, HS6ST2, HSPA13, HSPD1, HSPE1, HSPG2, HSPH1, HTR7, HTRA1, HTRA3, ICMT, IFIT1, IFIT3, IFT22, IFT80, IGF1R, IGF2BP2, IGFBP3, IGFN1, IGSF1, IGSF11, IGSF3, IKZF4, IL11, IL11RA, IL18R1, IL1A, IL24, IL32, IL33R, IL7, ILDR2, IMMT, ING1, INHBA, INKA2, INPP1, IQSEC1, IRF1, IRS2, ITGA11, ITGA2, ITGA5, ITGA6, ITGB3, ITGB4, ITGB8, ITPKB, IVNS1ABP, IWS1, JAM3, JAZF1, JCAD, JMJD6, KANK1, KANK2, KCNE4, KCNIP3, KCNJ15, KCNS3, KCTD13, KDM1B, KDM4B, KDR, KHDRBS3, KIAA0040, KIAA0232, KIAA0513, KIAA1191, KIAA1217, KIAA1671, KIAA2013, KIF5C, KIF6, KIRREL3, KLF12, KLF16, KLF3, KLHDC3, KLHL21, KLHL23, KLHL24, KLHL4, KLHL5, KLK6, KNSTRN, KRABD3, KRT14, KRT15, KRT17, KRT18, KRT5, KRTAP2-3, KSR1, LAMA3, LAMA4, LAMA5, LAMB4, LAMC3, LAMP1, LAMP2, LANCL1, LASP1, LAT2, LBH, LCORL, LCTL, LDB2, LDLRAD3, LDLRAD4, LEF1, LGR6, LHFPL6, LHX1, LHX4, LIF, LIFR, LIMCH1, LIMD1, LLGL1, LMAN2, LMNA, LMO7, LOC389831, LOXL2, LOXL3, LPCAT1, LPXN, LRAT, LRCH3, LRP1, LRP10, LRRC17, LRRC28, LRRC49, LRRK1, LRRK2, LSM5, LSR, LTAP1, LTBP3, LY6K, LYPD1, LYPD3, LYPD6, LYZ, LZTS1, LZTS3, MAB21L1, MACIR, MAD1L1, MAFF, MAGEA10, MAGEA11, MAGEA4, MAGEC2, MAGI1, MAML2, MAN1A1, MAN2B2, MANSC1, MAP1LC3B, MAP3K12, MAPK8IP1, MAPK9, MARCHF4, MAT2A, MAT2B, MATCAP1, MAVS, MB, MBD3, MBNL2, MBTPS1, MCC, MCF2L, MCFD2, MCM7, MCOLN2, ME2, MED13L, MED27, MED28, MED8, MEF2C, MEIS3, METRNL, MFGE8, MFN1, MFSD12, MGAM2, MGAT1, MIA, MICA, MICU2, MIPOL1, MIS18BP1, MIX23, MKLN1, MLLT6, MLPH, MMADHC, MMD, MME, MMP1, MMP13, MMP15, MMP3, MMP8, MMUT, MN1, MOCOS, MOK, MORF4L1, MOSMO, MOXD1, MPDZ, MPHOSPH8, MPI, MPP2, MPP4, MPZ, MPZL2, MRFAP1L1, MRGPRX4, MRPL32, MRPL33, MRPL36, MRPL45, MRPL9, MRPS34, MSANTD3, MSX1, MT-ATP6, MT-ATP8, MT-CO3, MT-CYB, MT-ND1, MT-ND2, MT-ND3, MT-ND4, MT-ND4L, MT-ND5, MTCH2, MTMR11, MTMR4, MTUS1, MUC1, MUC16, MUC5B, MXD3, MXD4, MXRA7, MYDGF, MYEOV, MYH10, MYH14, MYL6B, MYL9, MYLK, MYO1D, MYOM3, MYRIP, MZF1, NACC2, NADK2, NAP1L1, NAP1L3, NAT14, NATD1, NCK2, NCKAP1, NCOR2, NDUFA2, NDUFAF4, NECTIN3, NEDD4L, NEDD8, NEDD9, NEFL, NEGR1, NELFE, NES, NET1, NEU1, NFE2L3, NFIL3, NFKBIZ, NHP2, NHSL2, NHSL3, NIBAN1, NIFK, NIPAL3, NLGN1, NLGN2, NLRC5, NLRP1, NLRP2, NLRP3, NLRP5, NME1, NNMT, NOG, NOMO2, NOP58, NOP9, NPIPA9, NPIPB11, NPIPB12, NPR1, NPTXR, NQO1, NR3C1, NR3C2, NRCAM, NREP, NRG1, NRIP1, NRP1, NRP2, NRXN3, NSD1, NSUN5, NT5C3A, NTM, NUAK1, NUDCD2, NUDT12, NUDT3, NUDT4, NUMB, NUP98, OCLN, ODAD2, ODC1, OLA1, OLFM2, OLFML2A, OLFML2B, OLFML3, OPN4, ORAI2, OSBPL10, OSBPL3, OSGIN1, OTOGL, OXA1L, P2RX5, P2RY1, P3H1, P4HB, PABIR1, PABPC4, PABPC4L, PAEP, PAG1, PAGE1, PAGE2, PAGE2B, PALD1, PALLD, PANK3, PANX2, PARM1, PARP10, PARP2, PARP3, PBX2, PCDH1, PCDH18, PCDH7, PCDHGA7, PCDHGC5, PCID2, PDCD4, PDE4A, PDE4D, PDE4DIP, PDGFD, PDIA6, PDK2, PDLIM3, PDLIM7, PDP1, PDP2, PDPN, PDXP, PDZRN3, PEA15, PECAM1, PERP, PEX5, PGAP3, PGCKA1, PGM2L1, PHACTR1, PHB1, PHC1, PHGDH, PHKB, PHYKPL, PI4KB, PIGK, PIH1D1, PIK3C2B, PISD, PITHD1, PITPNC1, PITPNM2, PITPNM3, PJA2, PKDCC, PKIB, PKMYT1, PKNOX1, PLAT, PLAU, PLAUR, PLCE1, PLCXD2, PLCXD3, PLD3, PLEKHA1, PLEKHA2, PLEKHA8, PLEKHB2, PLEKHG4B, PLEKHO1, PLIN2, PLK4, PLOD1, PLOD2, PLOD3, PLP1, PLPP3, PLXDC1, PLXDC2, PLXNB3, PLXND1, PMP22, PNP, PNPLA3, PODXL2, POLR1D, POLR3K, POU3F2, PPDPF, PPIF, PPIP5K2, PPM1H, PPM1K, PPME1, PPP1CB, PPP1R12B, PPP1R14C, PPP1R15A, PPP1R3E, PPP2R2B, PPP2R3C, PPP3CA, PPT2, PRAG1, PRDM5, PRDX1, PRDX4, PRDX5, PRDX6, PREP, PREX1, PRICKLE2, PRKACB, PRKAR2B, PRKCD, PRKCH, PRMT9, PRNP, PROCR, PROSER2, PRPF40B, PRR13, PRR20A, PRR3, PRR4, PRR5L, PRRG4, PRRT1, PRRX1, PRSS33, PRUNE2, PRXL2A, PSAT1, PSKH1, PSMA1, PSMA5, PSMB7, PSMC3, PSMD13, PSMD14, PSMD2, PSMD3, PSME2, PSMG1, PTER, PTGES3, PTGFR, PTK2, PTK7, PTMS, PTN, PTP4A1, PTPN12, PTPN18, PTPRE, PTPRN2, PTPRS, PTPRU, PTTG1IP, PTX3, PWWP3B, PYGB, QPRT, QSOX1, QSOX2, RAB11FIP4, RAB15, RAB27A, RAB3B, RAB3D, RAB5C, RAB5IF, RABL2B, RAC1, RAC2, RACK1, RAD17, RALGAPA2, RALY, RAP2A, RAPH1, RARS1, RASA1, RASA4, RASSF2, RBBP6, RBL2, RBM46, RBM7, RBPJ, RBPMS2, RCAN1, RCC1L, REEP2, RELB, RER1, RFTN1, RFX5, RFX7, RGL2, RGP1, RGS14, RHOBTB1, RHOBTB3, RHOC, RHOJ, RHOV, RIN3, RIOK3, RLBP1, RMND5B, RND3, RNF125, RNF128, RNF130, RNF141, RNF149, RNF168, RNF182, RNF19B, RNF31, RNF43, RNF44, ROBO4, ROPN1, ROPN1B, RPL21, RPL26L1, RPL9, RPLP1, RPN1, RPS6KA1, RPS6KA6, RPS9, RTCB, RTN4, RUFY1, RUNX1T1, RUNX2, RUNX3, RXRG, RYR2, S100A1, S100B, S1PR1, SAA1, SAA2, SALL1, SALL2, SAMD9L, SAP18, SAP30L, SARS1, SART1, SASH1, SBDS, SBSN, SCAMP1, SCARA3, SCD5, SCFD1, SCMH1, SDCBP, SDCCAG8, SEC22B, SEC23A, SEL1L3, SELENBP1, SELENOF, SELENOP, SEMA3F, SEMA5A, SENP2, SENP7, SEPSECS, SEPTIN8, SERINC2, SERPINA1, SERPINA3, SERPINB2, SERPINB7, SERPINB8, SERPIND1, SERPINE2, SETD5, SFT2D2, SH2D1B, SH2D3A, SH3BP5L, SH3D19, SH3GL2, SH3PXD2B, SH3RF2, SH3RF3, SHC4, SHISA2, SHISAL1, SHOC1, SHROOM2, SIDT2, SIN3A, SIPA1L1, SIRT7, SKP1, SLAIN1, SLAMF7, SLC14A1, SLC16A1, SLC1A1, SLC1A4, SLC1A5, SLC22A23, SLC22A4, SLC24A1, SLC25A23, SLC26A2, SLC27A6, SLC30A9, SLC35F1, SLC35F3, SLC38A9, SLC39A7, SLC3A2, SLC44A2, SLC45A3, SLC47A1, SLC66A1, SLC6A6, SLC6A8, SLC7A11, SLC7A5, SLCO5A1, SLITRK4, SLU7, SLX1B, SMAGP, SMARCD3, SMIM13, SMURF2, SNCA, SNRNP25, SNRNP40, SNRPN, SNTB1, SNX1, SNX10, SNX18, SNX24, SNX9, SOBP, SORBS1, SORBS2, SORCS2, SOSTDC1, SOX10, SOX13, SOX4, SOX6, SP8, SPAG1, SPANXB1, SPATA13, SPATA20, SPATS2L, SPCS3, SPEG, SPIDR, SPP1, SPRED1, SPRR2D, SPRY2, SPTLC3, SQOR, SQSTM1, SREBF2, SRGN, SRP54, SRPX, SSB, SSC5D, SSH1, SSX1, SSX2, SSX2IP, ST3GAL2, ST3GAL4, ST3GAL6, ST6GALNAC2, ST6GALNAC5, STARD4, STC1, STEAP1, STIM1, STMP1, STPG1, STRA6, STRN3, SUCO, SULF1, SULF2, SURF4, SV2A, SYNGAP1, SYNGR1, SYNJ2BP, SYNPO, SYT16, SYT17, SYTL2, TAB1, TAF9B, TAGLN, TALDO1, TANC2, TBC1D1, TBC1D19, TBC1D2B, TBC1D4, TBC1D9B, TBX2, TCAF1, TCAF2, TCN1, TEAD4, TECPR2, TENM2, TENT5A, TERF2IP, TET1, TET2, TEX13C, TEX30, TFEB, TGDS, TGFA, TGFB1, TGFB1I1, TGFBR1, THBS2, THNSL2, THRB, THSD4, THTPA, TICRR, TIMM50, TIMP3, TINAGL1, TJP1, TKTL1, TLE1, TLE4, TLR4, TM4SF1, TMBIM1, TMBIM6, TMCC3, TMED4, TMEM117, TMEM129, TMEM135, TMEM158, TMEM169, TMEM171, TMEM184A, TMEM185B, TMEM200A, TMEM229B, TMEM38B, TMEM40, TMEM47, TMEM51, TMEM59L, TMEM87B, TMEM98, TMOD1, TMPRSS5, TMSB4X, TMT1A, TMTC2, TMX4, TNFAIP3, TNFAIP8, TNFRSF10B, TNFRSF12A, TNFRSF19, TNFSF12, TNFSF9, TNIK, TNIP3, TOX2, TP53, TP63, TPD52L1, TPMT, TPP1, TPST1, TPST2, TRAF4, TRAF5, TRAP1, TRAPPC6B, TRERF1, TRIM51, TRIM6, TRIP11, TRMT2B, TRNP1, TSEN34, TSHZ3, TSKU, TSN, TSNARE1, TSPAN13, TSPAN17, TSPAN18, TSPAN3, TSPAN33, TST, TTC3, TTC31, TTC5, TTLL4, TTLL7, TUBA3C, TUBB2A, TUFM, TXK, TXN, TXNDC11, TXNDC9, TXNRD3, TYR, UAP1, UBASH3B, UBE2I, UBE2QL1, UBL7, UBLCP1, UBOX5, UBR4, UBTD2, UCHL3, UFSP2, UGT8, ULBP3, UNC5A, UPP1, USP20, USP31, USP37, USP7, UTP18, UVSSA, UXS1, VANGL2, VASH1, VASN, VAT1L, VAV3, VCAN, VCL, VCP, VCX3B, VGF, VKORC1L1, VPS13A, VPS13D, VPS39, VPS52, VPS72, VSTM1, WASF3, WASHC5, WBP1, WDR11, WDR12, WDR55, WDR5B, WDR72, WFS1, WNT7B, WNT9A, WWC3, XBP1, XRN1, YBX3, YDJC, YRDC, YWHAZ, ZBED3, ZBTB12, ZBTB4, ZBTB47, ZBTB5, ZC3H15, ZDHHC20, ZEB1, ZFHX2, ZFP1, ZFP90, ZFYVE1, ZFYVE26, ZMAT2, ZMIZ1, ZMIZ2, ZNF175, ZNF185, ZNF208, ZNF214, ZNF248, ZNF32, ZNF324, ZNF346, ZNF358, ZNF362, ZNF385D, ZNF391, ZNF397, ZNF426, ZNF438, ZNF446, ZNF467, ZNF512B, ZNF513, ZNF595, ZNF608, ZNF609, ZNF622, ZNF623, ZNF627, ZNF629, ZNF675, ZNF697, ZNF75D, ZNF780A, ZNF8, ZNF804A, ZNF827, ZSWIM8
